Paper: PMC3751891
Source: Rummagene, which extracts columns of genes from supplementary tables. Genes are given as human symbols even where the study used another organism, and not in the table's order.

Column: pone.0071554.s009.docx-0-Symbol
Caption: performed for an independent dataset of genes derived from PharmGKB and is summarized in **Table S6**  List of drugs (PharmGKB) implicated with the genetic variation of the Malay individual. (DOCX)  Click here for additional data file
Genes (68): ABCC11, ABCC2, ABCG8, ABO, ACACB, ADGRG6, AKR1C3, ANKRD30A, ANXA11, APOB, B2M, BBS9, BRCA1, BRCA2, CHST1, CILP2, CYP4F2, DNAH5, ETNK2, FGA, FLT3, GAK, GHR, GRK5, GSTA5, HS6ST1, IGF2R, IL1R2, IL23R, IRF6, IRS2, ITGAX, ITGB2, LAMB1, LIG1, LIG4, LOXL1, MTCH2, MYH15, NAA25, NCKAP5, OCA2, PCDH11X, PDE8A, PKD1L2, PNPLA3, PPL, PRKAG2, PTGDR2, RAI1, RYR1, SACS, SDK2, SEC16B, SIK3, SLC28A1, SLC28A2, SVIL, THADA, TLR3, TOP2B, TRH, TXNRD2, UBASH3A, USH2A, VWF, ZFP91, ZNF224

Column: pone.0071554.s006.docx-0-Gene
Caption: variants, drugs type and strength of evidence for all the variants are summarized in **Table S3**  List of pharmacogenomics markers found in the Malay genome for which clinical testing is recommended. (DOCX)  Click here for additional data file
Genes (79): ABCB1, ABCC1, ABCC4, ABCC6, ABCG2, ADORA2A, ADRB2, AKT1, ALOX5, APOB, ARG1, ARID5B, BDKRB1, BDKRB2, C9orf72, CACNG2, CAT, CBR3, CCND1, CRHR2, CYBA, CYP19A1, CYP1A2, CYP1B1, CYP2C8, CYP2C9, CYP4F2, DRD2, DRD3, DTNBP1, EDN1, EPHX1, ERCC1, ERCC2, FCGR3A, FKBP5, GBP6, GGH, GNB3, GRIK4, GRM3, GSK3B, GSTA1, GSTP1, HMGCR, HTR1A, HTR2A, HTR2C, IL1B, IMPDH1, KCNJ6, LEP, LRP2, LTA4H, MME, MOB3B, MTHFR, NOS1AP, NOS3, NRG3, NUBPL, PICK1, PIK3CA, PPARD, RGS4, SCN1A, SERPINE1, SLC14A2, SLC19A1, SLC22A1, SLC22A16, SLC22A2, SLCO1B1, SLIT1, STX4, SULT1C4, TLR3, XRCC1, XRCC4

Column: pone.0071554.s007.docx-0-Genes
Caption: in the Malay genome and their potential associations with pharmacogenomics traits are summarized in **Table S4**  List of pharmacogenomics markers positive in the Malay genome. (DOCX)  Click here for additional data file
Genes (152): ABCB1, ABCC1, ABCC4, ABCC6, ABCG2, ADCY2, ADD1, ADGRE1, ADH1A, ADH1B, ADORA2A, ADRB2, AKT1, ALOX5, APOB, ARG1, ARID5B, ASTN2, BBS9, BDKRB1, BLMH, BMP7, CACNA1C, CACNG2, CAMK2A, CCDC85C, CDH2, CHRNA4, CHRNA5, CHRNB2, CNTN5, CRHR2, CYBA, CYP19A1, CYP1A2, CYP1B1, CYP2C19, CYP2C8, CYP2C9, CYP2D6, CYP4F2, DCK, DCP1B, DDC, DNAJC6, DNM3, DPYD, DRD2, DRD3, DTNBP1, EDN1, ENTREP2, EPHX1, ERCC1, ERCC2, F5, FBN1, FCER2, FGF12, FGFR4, FHOD3, FKBP5, GATA3, GBP6, GFRA2, GGH, GRB14, GRID1, GRIK4, GRM3, GSK3B, GSTP1, HMGCR, HS6ST3, HTR1A, HTR2A, HTR2C, IL1B, IL1R2, IMPDH1, ITIH3, KCNJ6, KCNN3, KHDRBS3, KNG1, KSR2, LEMD2, LEP, LPL, LRP2, LTA4H, MAN1B1, MOB3B, MSRA, MTHFR, MYRIP, NAT2, NEFM, NIPA2, NOS1AP, NOS3, NR1I2, NR3C1, NTM, NTRK2, NUP205, PCDH15, PICK1, PIEZO1, PIK3CA, PPARD, PSMB4, PTPRD, RGS2, RGS4, SCN1A, SERPINE1, SLC14A2, SLC19A1, SLC1A1, SLC22A1, SLC22A16, SLC24A4, SLC28A1, SLC28A2, SLC2A9, SLCO1B1, SLCO1B3, SLIT1, SPECC1L, SPON1, ST6GAL1, STAT3, STX18, STX4, SULT1C4, SZRD1, TAFA5, TBXAS1, TGFBR3, TMTC4, TNFRSF1B, TPGS1, TPMT, UBXN11, UGT1A8, UPP1, UST, VEGFA, VKORC1, XRCC1, XRCC4

Column: pone.0071554.s008.docx-0-Gene
Caption: analgesic, antiviral and anti-infective agents. A complete list of associated drugs is summarized in **Table S5**  List of drug pathway genes harboring deleterious mutations and the drugs affected. (DOCX)  Click here for additional data file
Genes (35): ABCA6, ABCC11, ABCC2, ACACB, ADAM33, ADH7, AKR1C3, ALDH3B2, B2M, CHIT1, CYP1A1, DLAT, FGA, FLT3, GHR, GLT6D1, GRIN3B, GSN, HSPG2, IGF2R, ITGB2, KCNJ12, LDHAL6B, LRP2, MS4A2, MTRR, NDUFA7, PDE8A, PTGDR2, PYGB, SLC22A10, TOP1MT, TPK1, TRPM8, VWF
